Paper: PMC6713475
Gene lists read by software from the paper's tables and supplementary files (Rummagene). Names were converted to human gene symbols, whatever the organism studied; row order is not kept.

Column: elife-47362-supp8.xlsx-Sheet1-Protein
Caption: See **Supplementary file 8**  List of antibodies used
Genes (19): CD28 CD40 CD69 CD80 CD83 CUL4A DDB1 GAPDH ICAM1 MLH1 MSH2 MSH6 NCAM1 NECTIN2 PMS2 RBM39 SMC1A SMC3 STAT1

Column: elife-47362-supp6.xlsx-Sheet1-Gene_target
Caption: See **Supplementary file 6**  List of sgRNA sequences used
Genes (8): DCAF15 ICAM1 MLH1 MSH2 MSH6 NECTIN2 PTPN2 STAT1
